Source: Rummagene, which extracts columns of genes from supplementary tables. Genes are given as human symbols even where the study used another organism, and not in the table's order.

Genes (914): DDX11 C21orf58 MTHFD1L CTDSPL2 ELF2 PRR11 SGO2 NUSAP1 KNSTRN FANCM FANCL ZNF730 PCNT MXD3 SUGP2 EML5 TONSL LIN9 RHEB PRKD3 CENPU WWOX PKN3 TUBB VKORC1L1 FAM81A BUB1 LIN52 PNKP BUB3 SYNJ2 SHCBP1 PRDM5 HYLS1 SMCHD1 CENPF ACAD9 IMMT RIF1 SNTB2 SLC3A2 NXPH2 GLI3 TUBGCP5 CDKN3 SUZ12 CDCA4 NEMP2 SLC5A12 ZNF704 ACTL6A CENPK KIF22 FBXL5 CRLF3 CEP128 MCM10 PGCKA1 STIL DTL SASS6 DIAPH2 POC1A NCAPH P2RY14 HPRT1 CPSF3 CCDC15 MCM8 C3orf70 XRCC2 ZNF83 CENPL STK17B LAMA3 CDKN2C SHMT1 SFXN2 HECW2 UPF3B EXOSC8 PHACTR4 RFC4 PILRB SMC3 RBBP8 ASPM OSBPL3 DHX15 ZNF66 DUT CLCN5 TCF19 SMC1A NASP HMGA2 FKBP5 TOPBP1 UHRF1 NCAPG2 INPP5F GLI2 SKP2 USP1 RPS6KA5 ACTN1 HMMR ECM2 GMNN CRY1 HNRNPA2B1 CCNA2 NEIL3 RCC1 FANCC NAP1L1 NUP188 S100PBP DNMT1 CHAF1A LIMK2 TTC7A BORA MYEF2 SLBP RDX ADAMTS3 HSPA4L DLGAP5 FANCB TPM3 CKAP2L MYH9 TRA2B CEP97 HUNK SLC35G1 CDK1 CLBA1 TRPC3 ERLIN1 NCAPD2 FAM76B HERC2 DGCR8 ABHD3 PBK SRSF10 IPO5 KIFC1 RCC2 POLQ CENPH WDR62 SKA1 NUP58 STARD4 NFIC CDC7 ECT2 SCN8A BDH1 VCAN CASP2 TBCD CMC2 NCAM1 RRM2 PTBP1 EML6 ALDH7A1 DYM IHO1 CFAP91 SKA2 TRAIP CDK5RAP2 NCAPD3 CEP57L1 C1orf159 TBC1D15 C5orf34 TCERG1 TJP2 CNOT10 CHD1L CEP44 GALNT16 ANKRD36B GPSM2 CPAP BTG3 TTC13 PRIM1 POLD3 RMI1 KHDRBS1 TUBGCP3 MCM4 KLHL5 TEX30 RAD51B CSRP2 LRRCC1 NSD2 CDCA2 VRK1 USP37 TTC28 CNOT9 HAUS8 TMEM44 IQGAP1 NSUN7 RGS3 WDHD1 TMPO STMN1 PPM1D GKAP1 CEP78 SNAP25 KIF11 E2F8 ZNF430 FARP1 SENP1 PDS5B MTHFD1 RFWD3 MAT2A PAXIP1 SYNCRIP KIF23 TTLL5 CEP63 TMEM116 MIS18BP1 DDB2 ARHGEF10 CCN1 SIN3A LIN54 ABHD12 SGO1 CHTF18 ST3GAL3 WAPL GJC1 APAF1 POLH CSE1L CNOT6L DERA PHF19 NUP160 MELK SUPT16H BICD1 EPS8 FBXO5 RPA1 MACROD1 NUP155 NCAPG CCDC34 DIAPH1 HACD3 MYO3A L2HGDH E2F2 CCNF CENPC JADE1 ZRANB3 TTPA CCDC18 RNGTT GPC6 PASK LCORL NFATC2IP BCOR ARL13B GSTCD GEN1 FRMD5 TK1 NUP214 GLO1 RAD54L PCNA FANCD2OS SMC5 DGKH GUSB NUP107 BRCA1 SLC20A1 EPB41L3 CEP57 CAMK2G GINS2 TROAP CENPN RBBP4 UHRF2 NT5C3A ZW10 SMC2 SLC25A25 FUS KIF18A SCD5 CSTF3 COBLL1 NUCKS1 UGGT2 MIPEP BLM NPAT MMD ELP6 CHEK1 POLA2 CEP135 KIF18B PTMA SMC4 AURKA GART TMEM107 C2orf69 TNPO3 TTK CWF19L1 ARHGEF26 POLE2 TSPAN5 SPC24 TMEM237 MAGI3 SIMC1 ZWINT CDC45 EFCAB11 KPNA2 RBL1 LRR1 RPA2 LRP11 USP49 ZNF100 CNTRL PARPBP PBX3 ZNF724 ACAP3 TENT4A TNFAIP8 PTGES3 OXCT1 RANBP9 TIMM9 SVIP HMGN2 UBE2T VOPP1 CCDC138 PLAGL1 FANCA NUP210 MCM3 AFG2A MKI67 HAUS5 GSR EBF4 TMEM161B HES4 YPEL1 PTPN3 GAS2L3 FMNL3 XPO1 BUB1B GINS1 ATG16L2 NEMP1 RB1 TUBA1B MED14 INCENP RFC1 ZNF180 ZNF107 ZNF714 HNRNPF XYLB MSH2 SPAG1 CHSY3 MMS22L RANGAP1 ZNF257 LMNB2 POLD1 TAF15 CALU RECQL PKD2 PKP4 DEPDC1B GRM8 XRCC4 ANP32E CKAP2 ASRGL1 RAD51 ARHGEF28 CRACD PSIP1 EVA1C CDCA7 PHLPP1 RANBP17 AGBL4 MCM7 NEDD4 ATP11C MPPED2 SSX2IP GLYATL2 RBM14-RBM4 RNF168 ESPL1 WRN FIRRM CEP112 MED12L LIG1 TTLL7 DIP2C OLA1 ERI1 PHIP KMT5A TYMS CTPS1 TRAF3 ELOVL6 AFF2 ORC6 KIAA0319 BRI3BP UNG SESTD1 PPIH SCAPER TPGS2 CBX1 TOP3A DZIP1L ATP1B3 SDC2 DNAJC9 PDE8A GNAQ ANKRD36C PHTF2 QSER1 C2CD5 SLC2A13 SLC7A1 USP31 CASP8AP2 DIO2 PTPDC1 NNT TTL ZNF738 CGGBP1 SKA3 NOSTRIN KDM2B ASF1B LMF2 PHF10 IPO9 SP3 BRIP1 ZHX3 DARS2 OSBPL10 CIP2A UBE2C RELL1 TAF5 POGLUT3 ZNF85 KIF24 KBTBD12 CBX3 CDK2 OVOL2 KIF4A HMGN1 MCM5 ZNF736 TADA2A ODF2 KNTC1 CCDC88A RAPH1 AHI1 GGH DDAH1 TIAM1 KPNB1 KIAA0586 ORC1 RPP30 RAB23 FANCD2 FAM111A LSM8 INTS12 RNF144A SCLT1 CEP152 GPR137C LRRC58 HNRNPUL1 KCNMB3 SRGAP2 IQGAP3 ST3GAL6 TICRR GEM TMEM106C YEATS4 SAE1 DHFR CKAP5 PDE3B RBM15 CEP192 RNF220 MASTL CEP55 ADCY3 ST8SIA2 SMPD4 RNF157 CNTLN KLHL27 FAF1 ABCA5 PLSCR1 HP1BP3 RTTN CCNE2 H2AZ1 HELLS LYPD6 YEATS2 ZNF718 TFDP1 ANP32B AGAP1 CCDC150 GMPS RNASEH2B FANCI CDKAL1 SLC71A2 PRTFDC1 CEP162 ALMS1 FGF2 XKR5 HLTF TRNAU1AP NUP88 ASPN ANLN LRRC20 TXNDC16 EIF2S3 DHX9 KIAA1328 NDC80 KATNAL1 ANKRD10 HROB NDC1 HLCS PRKD1 PRKDC KCNQ3 GINS4 GPD2 PTN CENPQ METTL4 ACOT7 PRIMPOL TIMELESS SRSF2 FAM184A ZNF732 CHEK2 SPIDR PMS1 ZBTB7C ZNF346 MCUB FUT8 KBTBD2 HAT1 MAST2 DBF4 CENPM ASAP2 CTNNAL1 CRYBG3 NEURL1B MTF2 TACC1 POLA1 PHTF1 TOP2A PLCE1 HADH PHF7 RCCD1 KCNT2 IFT25 EED SLF1 EXOSC9 DSN1 CDCA3 MACROH2A1 NUP62CL H2AZ2 STOX1 PHF6 CENPP BIRC5 RNF8 MYO5C SYT10 LPIN2 MGME1 ADAM22 PHGDH COMMD4 PIP4K2A ZNF789 PLEKHH2 TBC1D31 HMGB2 KIF15 AURKB PRKCA NDE1 PAWR POLE CBX5 ERI2 KLHL42 KNL1 ZNF367 HNRNPD EZH2 TSEN54 CCHCR1 PCM1 MTCL2 ZNF611 RACGAP1 REV1 ACYP1 PGM3 TUBB6 CENPE SIVA1 RFC3 NUCB2 TTF2 ANKRD44 RAD18 SYNE2 ZGRF1 NHLRC3 MYO19 G2E3 STAG1 FOXM1 E2F1 USP12 RGS12 ATAD2 MCM6 MYBL2 PKMYT1 B4GALT6 MNS1 CCDC77 USP48 KLHL22 UBA2 HNRNPH1 HACE1 SH3GL2 TACC3 ARHGAP33 PDE7A PGP KIF2A TDP1 ZNF519 ARHGAP20 UBE2S MTBP MTRFR ATRNL1 TPM4 DEK KCNK1 CHAF1B RBBP7 UTRN CDCA5 NUP85 CCDC14 OTUD3 MRE11 BMAL2 AGO2 CDC6 DNAJC1 SPDL1 KLHL23 TUBB4B DMXL2 E2F7 NUDT21 FDPS SLFN13 FAM111B EPB41L2 SANBR WDR76 DIAPH3 C2CD3 CENPI INTS7 ZNF43 CFAP221 RTKN2 PDS5A MSH6 SPSB4 BARD1 NAP1L4 E2F3 FADS2 ZWILCH KIF14 BRCA2 CEP43 MFGE8 COL9A1 SAXO6 DHRS4L2 BCL2 SLC16A4 ULK2 OMD CDCA8 ZNF90 BAZ1B RFX2 NT5M FBLN7 TOP6BL PCBP3 RNF138 JADE3 KHDC1 LRRC8B HAUS2 DNA2 CDC25C SMG9 APOLD1 TRIM24 KIF2C XRCC3 ZNF680 R3HDM1 DCLRE1C PTK7 MAP3K3 RAVER2 HAUS1 ATAD3A HJURP CAMK4 MBNL3 ILF3 TPD52 EVC2 MPHOSPH9 DCLK2 ANKRD36 ZNRF2 WEE1 PARP2 NUF2 MACROD2 NSMCE4A CEP85 OIP5 GTSE1 ARHGAP11B IL17RB SLF2 PLK4 ZNF682 CDIN1 CCDC82 CEP295 NUP54 CIT NPNT RECQL4 ZDHHC15 CBFB CCP110 RFC2 KIF20B C18orf54 KIF13B DONSON DOT1L SRGAP2B AGPAT5 CDC42BPA ELOVL5 LRRC1 RAB27A MLH1 SYCP2 CLSPN RAD54B HMGXB4 RFC5 IPMK SPC25 THOP1 IFT122 MIB1 RAD21 SRPK1 ATAD5 NUP205 ZNF726 CEP72 EEPD1 MND1 SYNJ1 TRIM13 TPX2 SCMH1 EXO1 PRC1 GLRB DTYMK SMC6 BICC1 SLC25A40 RRM1 CDC27 SFMBT1 IKBIP UBR7 FAM161A ZNF850 LMNB1 C1orf21 EVL SCML2 ARL6IP6 ARHGAP11A LDLRAD3 ESCO2 ZDHHC13 FBXO43 TRIM37 DEPDC1 CENPO RAD51AP1 PRIM2 EFR3B SFI1 XRCC5 DSCC1 PBX4 NDUFAF6 NEDD1 MYBL1
Column: 41467_2024_54337_MOESM4_ESM.xlsx-Proliferating_cluster_2-gene

Genes (454): ADARB2 ADAMTSL1 MYH6 OBSCN SYNE1 RGS6 NCAM1 GPRC5B SFRP1 TSPAN5 MCC LHFPL2 MAGI1 LDLRAD4 MORF4L1 ARL15 ACTN2 ERBB4 VWDE NFIA PTCHD4 GAREM1 ARHGAP42 ATP13A3 MITF ADGRV1 PGM5 ID3 LPP FGF14 GULP1 SLC4A3 FAT3 CDK18 DISC1 PLEKHA5 MYH10 CTNNA3 GNA14 PRKG1 WIPF3 NALF1 EGFR ADGRL2 NELL1 FSTL4 KANK1 SLIT3 DDR2 DAB1 AKAP6 LTBP1 MYL7 ANK2 EPHA7 RASSF8 SCGB2B2 PLEKHB2 ADAMTS9 GABRB3 PGBD5 L3MBTL4 ATXN1 NPR3 PKP2 B4GALNT3 TOX RBM24 HAND2 GRM5 DLG2 PTPRD LAMA2 BMP7 BMP4 DCDC1 SYNDIG1 TRPM3 MPPED2 CDK14 RHOQ PXDNL FAM13C PXN CALCRL LARGE1 CAPN3 ARPP21 SLCO3A1 SORBS1 ADAMTS7 SOX6 PDE8B ARAP2 GAS6 SLC41A1 PDE4B CGNL1 STARD4 PCDH9 DSC3 FRY TENM2 SPOCK1 KCNIP4 AFF3 SH3KBP1 MGAT5 ADCY6 ST6GAL1 JAG1 IL1RAPL1 AMPH PIP4K2A DAPK2 TBC1D4 SCN5A NMRK2 ARHGEF7 NEK10 PTPRG LSAMP FGFR2 APBA1 CCDC93 SLC9C1 WNK2 RBFOX1 SPTBN1 ACTA2 MACF1 SLC24A3 CPNE4 TGFBR2 TRABD2B PRDM6 NTN4 NRP1 ADAMTS12 DAAM2 MACROH2A1 MICAL2 SLC2A13 CDH12 SLC45A4 GLP1R CNTN5 VPS8 TBX20 ADAMTS6 TENM3 ST8SIA1 CSRNP3 MLF1 ATP11A RASL12 RASGRP3 ME1 SFRP5 RCAN1 NPAS2 MICAL3 NHSL1 PLD1 PTPRK MYH11 SERPINI1 POPDC1 PDLIM5 TACC2 ULK4 HRK TRMT9B BMP2 MTUS2 LDB3 MLLT3 EXOG LGALS3 DLC1 SAMD8 CADM2 CPT1A MAGI2 PODN LRRTM3 ADGRG6 HMGA2 EFTUD2 POPDC3 SFMBT2 LAMA4 GNAQ ITGA2 SRGAP1 UNC80 SIPA1L2 WNT5A ANGPT1 NPPA POTEI GRIA4 CHST9 KIAA0319 PIP5K1B MAP4K4 GJA5 LMO4 EXOC6B STEAP2 FOXP2 ATP8B1 TOM1L2 TMTC1 CNN3 NREP EPB41L4B FRMD4B SAT1 KCTD16 PLCL1 TRIM55 CNBD1 PLXNA2 ADAM23 CPEB2 SCN9A ITPR1 COL6A6 ADM TMEM163 CTNND2 TBL1X RBM20 ROR2 EPB41L3 HRH2 SNAP23 ZNF608 PDE1C ESRRG CSMD3 FHOD3 AKAP13 SLC7A8 PSD3 TSPEAR CYFIP2 PLCB4 TNS3 HIF3A COL4A5 HS6ST3 HSPB7 TBX3 EMC10 SLC16A14 TMEM64 THRB ISL1 SESTD1 FLNB CMYA5 SLC9A9 NDRG4 CDK8 PIK3R4 GSG1L LRRFIP1 ZDHHC14 CNTN4 MLIP TPM2 VSTM2L CPNE5 NECAB1 ITGA7 LYPD6 ART3 TMT1B SLC16A5 CADPS ZFP36L1 PAQR8 EPB41L4A ATRNL1 WWOX EYA1 BACH2 ID1 SIPA1L1 CORIN RETREG1 CACNA1D SGPP2 MAN1A2 DGKB GUCY1A2 EMP2 ADAMTSL3 ACSS3 CTSC WNK1 HHAT DUSP1 GRIK4 PHLDB2 SNAP91 SMARCA2 DGKG PALMD CACNA1C CDCA7L MAST4 TMOD1 NPTN SRSF7 IGSF11 SUSD4 MAPK4 ASIC4 ABCC9 TBX18 PRKD1 GAB3 FRMPD4 IGFBP5 RCAN2 CTNNA2 HNMT TMEM108 ITGB8 CELF2 PDE4DIP PALLD STOX2 RABGAP1L ABCG2 ELAPOR2 HEG1 NES SEMA3C ARK2C SAMD12 NAV3 VASH1 COL18A1 PAM NR3C1 CYRIA BMP5 PLCB2 CD34 MYO9B CAMK2D POTEJ CECR2 PHACTR1 PDZD2 LRRC4C TNIK RYR2 TNNI3 RAP1GAP2 CAMK2A IGF2BP2 NEGR1 SDK1 ADGRL3 COL4A6 CPEB3 RNF19A ADCY5 TMEM71 ADPRHL1 FGF12 DLGAP1 GRID2 SEMA5B AGBL4 CHST11 COL13A1 TTN EPHB2 PRKG2 DPYSL5 NAV2 TMEM65 ROR1 RNF207 ERC2 GABRB2 RAPGEF1 EFR3B VCAN CPE DHRS3 CHN2 CDH13 STARD13 TECRL COL16A1 CADM1 OXR1 TRDN SOX5 DSG2 RNF150 ARHGAP31 GLIS3 QKI MTUS1 MARCHF11 TMEM176B RGS3 CACNA2D3 RAPGEF5 SLC26A5 NBEA SGMS1 CDH11 DSC2 ABLIM3 GRM7 NCALD PLEKHA7 SAMTOR CRYAB AGAP1 CPVL PRUNE2 FSTL1 LIN7A SLIT2 PPFIA2 RNF216 QSOX1 MYO16 ST8SIA4 TRANK1 PRKAG2 PLCE1 INPP1 RYR3 CA12 CADPS2 PTPRM ST8SIA2 STXBP6 MYH7 RSU1 CDH4 GABRE CNKSR2
Column: 41467_2024_54337_MOESM5_ESM.xlsx-Supplementary_Data_2_DEGs-Core_SAN_vs_Sinus_Venosus

Genes (455): PDE4DIP SCN9A PLEKHA7 TOM1L2 ITGA7 TBX3 CNKSR2 DGKB TMTC1 SPOCK1 IGSF11 NFIA TRMT9B WNT5A PGM5 LARGE1 TNIK TENM3 PGBD5 RBM24 PXDNL PRUNE2 TMEM176B SLIT2 CELF2 NAV2 ST8SIA2 DPYSL5 PHACTR1 RBFOX1 MLF1 SFRP1 ARAP2 GRID2 PTPRD AGBL4 SORBS1 ARHGEF7 CECR2 PLCL1 SAT1 TNNI3 TMEM71 CORIN GAS6 TMEM65 AKAP6 ZNF608 NECAB1 SIPA1L1 RAP1GAP2 TMOD1 NCAM1 DISC1 RNF207 RSU1 ROR1 LMO4 DSG2 CHST9 MITF ANGPT1 CTNNA2 DAB1 MAGI1 NPAS2 ESRRG DUSP1 INPP1 JAG1 SGPP2 MAST4 SFRP5 RCAN2 SLC16A5 STARD13 NAV3 DSC2 VSTM2L CTNND2 SLC24A3 PDLIM5 TSPAN5 POTEI SRSF7 CPNE4 LRRC4C ATRNL1 NPR3 CADPS2 TNS3 SLCO3A1 PLEKHB2 MACROH2A1 MICAL3 FRY PLXNA2 TECRL RASSF8 PAM GNA14 LRRTM3 TGFBR2 CDH13 RHOQ MACF1 SPTBN1 TPM2 HHAT IGF2BP2 GRM5 ARPP21 OXR1 GAB3 RASGRP3 CYRIA VPS8 ATP8B1 SDK1 NHSL1 GJA5 ITGA2 EYA1 PRDM6 ARL15 EFTUD2 GSG1L MYO16 SUSD4 PRKAG2 RGS6 PODN SIPA1L2 MLLT3 LTBP1 DLC1 CDH12 LPP DAPK2 TBL1X ULK4 FRMPD4 MGAT5 ADAMTS7 ME1 COL18A1 SLC7A8 SLC9C1 SLIT3 SFMBT2 TBX20 SMARCA2 CMYA5 WWOX TMEM64 RNF19A KIAA0319 HAND2 HMGA2 CADPS NDRG4 AFF3 MORF4L1 PPFIA2 TRPM3 HSPB7 RAPGEF1 ELAPOR2 SEMA3C EFR3B GABRB3 FHOD3 IL1RAPL1 PTPRK ABCC9 ST8SIA4 MAPK4 CCDC93 NEGR1 FAM13C BMP7 GPRC5B DLG2 MYL7 PTPRM NCALD PRKG1 SYNDIG1 CAMK2A EMP2 SOX5 SESTD1 ST6GAL1 CHN2 KCTD16 EMC10 TSPEAR PRKD1 NBEA ROR2 ATP11A ADAMTS9 PLCE1 CPVL EPB41L3 GUCY1A2 PIP5K1B CTNNA3 DAAM2 PRKG2 SEMA5B NPTN NPPA PKP2 MICAL2 RCAN1 PIP4K2A CACNA1C GRM7 SLC2A13 CYFIP2 MAGI2 HRK RYR3 GAREM1 FGF14 CADM1 MTUS2 DHRS3 WNK2 GABRE KANK1 NR3C1 STOX2 ISL1 ADCY5 CAMK2D EGFR CPT1A LRRFIP1 PALMD CAPN3 MLIP SAMD12 NTN4 BACH2 CRYAB AKAP13 KCNIP4 DDR2 HRH2 LAMA2 EPHA7 PLCB4 ARHGAP31 FAT3 LYPD6 RNF216 ACTN2 STARD4 ABCG2 CPNE5 LAMA4 CPEB3 FLNB TOX CADM2 GRIA4 NRP1 CNTN5 ADARB2 PTPRG DLGAP1 HNMT FOXP2 POPDC1 MYH7 SLC16A14 COL13A1 COL4A6 AMPH PDE4B SH3KBP1 MYH6 GLIS3 LSAMP MAN1A2 ZFP36L1 RBM20 ADAMTS6 CNN3 RAPGEF5 TRABD2B CPE DSC3 GRIK4 CDH11 CSMD3 BMP5 RASL12 POTEJ CDK8 DCDC1 CTSC SLC45A4 ADM AGAP1 COL6A6 MYH11 GLP1R RNF150 NEK10 PAQR8 SOX6 VASH1 RYR2 TTN EXOC6B BMP2 TMEM163 APBA1 TBC1D4 ADAMTS12 PCDH9 NALF1 SLC9A9 CALCRL WIPF3 EXOG COL16A1 NREP RABGAP1L TMT1B ATXN1 MPPED2 PDZD2 FGF12 TRDN VWDE PXN ACTA2 CGNL1 ATP13A3 SLC4A3 CSRNP3 MTUS1 OBSCN B4GALNT3 PTCHD4 EPHB2 FSTL4 TACC2 SCGB2B2 HEG1 ARHGAP42 LDLRAD4 TBX18 POPDC3 ADGRL3 RGS3 SLC26A5 CD34 CPEB2 ACSS3 CA12 CACNA1D PSD3 SRGAP1 EPB41L4B HIF3A MYH10 TENM2 PLD1 LIN7A PDE1C CNTN4 TRANK1 FSTL1 MCC GULP1 WNK1 GABRB2 L3MBTL4 TRIM55 FRMD4B ADPRHL1 RETREG1 VCAN LHFPL2 CHST11 CACNA2D3 STEAP2 ZDHHC14 NMRK2 SYNE1 ADCY6 GNAQ SERPINI1 FGFR2 ARK2C NELL1 CDCA7L ST8SIA1 CDH4 SCN5A ITPR1 PHLDB2 COL4A5 ASIC4 PLCB2 ADGRV1 QSOX1 DGKG ADGRG6 ID3 PALLD CDK18 EPB41L4A ART3 TMEM108 SAMD8 NES ITGB8 SNAP91 STXBP6 ABLIM3 SNAP23 ANK2 THRB IGFBP5 SGMS1 ADAMTSL3 SAMTOR ADGRL2 ADAMTSL1 CNBD1 MARCHF11 UNC80 CDK14 SLC41A1 PLEKHA5 ID1 MYO9B MAP4K4 QKI PDE8B ERC2 HS6ST3 PIK3R4 ERBB4 ADAM23 BMP4 LDB3 IQCJ-SCHIP1 LGALS3
Column: 41467_2024_54337_MOESM5_ESM.xlsx-Supplementary_Data_2_DEGs-gene

Genes (1063): A4GALT TNIK GRIK1 VCAN F3 ANK2 MTCP1 EMC10 SLC26A9 QSOX1 PTPRK CADM2 SYTL2 LRIG1 UNC13B MTSS1 ZNF354A PTGER3 CNRIP1 CNTNAP3B ALDH1A2 CDK17 GPD1L PODN MEF2A SAMD11 ITPR1 AFAP1 CLINT1 HIVEP3 MAPK8 CTSC CALN1 ID1 RFTN1 XYLT1 EXOC2 PLD1 SEMA3A TMTC1 SUSD4 PCDH7 COL11A1 GATA4 CD34 AKT3 COL4A1 TNFRSF19 TPM2 EFNA5 ROR1 DNAJC1 GRM5 ADRB1 MICAL3 GHR ARHGAP42 UNC5B CITED2 CCNYL1 CAMKK1 MAPRE2 PSD3 DNM3 CDK8 TNNI3 MXD4 TSHZ1 PTN TACC2 CALCRL NCKAP5 MARK1 TNRC6C STOX2 PLAC1 ST3GAL2 ROR2 NRXN1 RASGRP1 R3HDM1 FOXP2 CAND2 EXOG LGALS3 FAM78A MICAL2 DGKI SYT9 TBC1D8 TRAPPC9 GAS2 DMKN NPNT SLC4A7 ROBO1 RRP15 BZW2 TSTD2 GABRB1 HOMER1 GRAMD1B ADAMTS15 TRDN GRIA1 TXLNB RGPD1 IRS1 MDK CD47 ASB18 NXN PDE1A SYNJ2 TNS3 MTARC2 PEAK1 BMP4 TMEM117 SLC4A3 TFPI2 CORIN ZNF521 ADGRB3 SYNPO2 SMARCA2 HSPB7 CPE ADAMTS5 KIAA1217 ITGB8 ERBB4 PRRX1 FGF10 SLMAP DISC1 NEO1 ARPP21 PALLD SLC4A4 PLEKHA5 CERT1 RAPGEF1 PDE4D SDK1 CNN3 SESN3 CMC2 EGLN3 RYR3 TLE1 PIP5K1B GABRA4 PAK1 PDE8B KCNA5 SYNE1 ZNF678 MYO16 SCP2 MACROD2 PDS5B EPB41L3 POT1 TSPAN12 SCN5A CNTN4 ZNRF1 CPNE5 CPVL TENM2 WIPF3 EEF2K RALGPS1 ULK4 PRICKLE1 VGLL4 FSTL4 MB HS6ST3 ABCC1 LRRC10 PPM1E RUBCNL NMD3 ADGRL2 NMRK2 HMBOX1 IL3RA FBXO21 THRB ROBO2 SMYD2 LTBP1 TNNI1 CTBP2 TANC2 CGNL1 CADM1 CCDC149 FGF7 E2F8 MTARC1 DCLK2 CORO2B TGFBR1 TPST2 AMOTL1 FARP1 EFTUD2 CMTR1 IGSF9 SLC12A7 TRAK1 TRPC5 NTMT2 PITX2 FRMD4B SRRM2 CACNA1D QKI NID2 EYA1 GFRA1 SLC8A1 ALPK2 NKAIN2 ABCB4 CAPN7 MAN1C1 GJA5 ARHGAP1 CDH12 CPT1A PACSIN2 VSTM2L VPS37B ARID3B COL18A1 SHANK2 PKIA JARID2 PROS1 SOX5 GCLC PCDH17 CDH11 CACUL1 UNC5C GRIA3 PLEKHG1 ACACB GNAQ TENM1 CADPS2 ABLIM1 RAB3GAP1 RETREG1 KCTD9 FKBP5 GOLGA4 SLC1A3 RRAD NEGR1 RCBTB1 SETBP1 TNFRSF21 TMTC2 CES4A PAM ADAMTS1 LPGAT1 ARHGEF3 CMYA5 SLC2A9 SMAD6 ADAMTS17 CSNK1E GPC5 NFXL1 CTNNA3 AGK MAPK4 KCNJ3 GLP1R MLLT1 EGFR SORBS1 ST8SIA5 ADGRG6 SLC7A8 C10orf71 SH3D19 CA3 ZNF532 CNKSR3 IL17RD WNT5A RBMS1 ITM2A TRPM3 CD109 CDK6 IGF2BP2 CSGALNACT1 ITGB5 CNTN3 GPRIN3 PTPRD ELOVL5 DUOX2 SIPA1L2 TCAP ADAMTSL3 SRSF7 PMEPA1 SFRP5 LPL NFATC2 UNC80 ISOC1 ZFPM2 USP15 LRRFIP2 LRRC28 SLC7A2 GALNT10 CAPN3 IDH3A CEP83 PPM1L PIAS2 STK33 SYNPO2L TLE4 MARK2 HSPG2 CFAP77 YWHAZ FBH1 LRP11 SORT1 HTR4 SLC5A1 EGF GPNMB VPS8 TMEFF2 EVL SPTBN1 ADCY5 ADRA1A CLGN MLIP RCAN2 PLPP7 PITPNM2 PDGFD TMOD1 SFRP1 EDA TSPAN9 TOX DPP6 KCNIP4 PRDM5 ZCCHC7 COMMD10 PLXND1 NT5C2 GJA1 MAP4K5 MMP16 SPCS2 PLEKHA1 PPFIA2 CATSPERT OSBPL3 PAG1 PRDM6 LNPK NR4A3 EEIG2 SLC12A2 PPP2R5A CTNNA2 PDK1 CDK14 PXN GSE1 EPAS1 DAPK2 WWOX PAPPA MORF4L1 ARHGEF7 PKP2 INPP4A PPP1R12B LSAMP GPT2 VASH1 USP49 WNK2 MAST2 NINL CYRIB TENM3 CDH13 HEG1 NAB1 RALGAPA2 GRM3 SPIRE1 CDH10 KANK1 GLS OBSCN EPS8 LDB3 ADAM10 AKAP1 MAP4 ZNF608 ISL1 RAI14 ANXA2 BMPR1A PCSK7 EBNA1BP2 SH3KBP1 NECAB1 SRGAP1 RGS6 PXYLP1 SLC6A6 TMEM108 ADGRD1 HSF2 LYPD6 HSPA1A ANXA6 ADAM9 FAM78B FRMD4A CYTH1 PSMA1 CDC42BPA TBC1D1 FBLN2 TMCC2 SAMD12 TAB2 TMEM71 PGBD5 SLC9C1 MYH11 TRIQK CRIM1 FBXL7 RBPMS BCO2 CRPPA DGKG JCAD AFDN GNG7 WNT5B SCGB2B2 ME1 CPEB4 NEK7 KDM7A MALT1 STXBP6 PXDNL JAZF1 MYO9B COL22A1 SNX13 ATP13A3 ABR DAB1 GTF2IRD1 INTS6L MAGI1 PRXL2A CPNE4 SLIT2 B3GALNT1 ST6GAL1 PTPRJ NAV2 WWTR1 HSPB1 HIF1A NPPA DDX17 SRSF5 RHOQ DOCK3 MGAT5 CD36 SGPP2 MYBPHL RIC8B ID3 PBX3 SORCS2 METAP2 CHST11 POLR3B NDRG3 NREP B4GALNT3 ACSS3 HTRA1 TTC28 PARM1 REV3L CLIC4 ADAMTSL1 DOCK9 SRGAP2 RGL1 MPHOSPH9 PALM2AKAP2 GPSM1 GRB14 AFAP1L1 ENTREP1 PCCB FRMPD4 A2M LIMD1 APBA1 ARID5B PTPRG SNAP25 SLC45A4 DLC1 SFMBT2 CYP7B1 FOS EEPD1 NTN4 PLXNA2 ASCL1 SPOCK1 TENM4 RAF1 ACOT9 SLC16A14 ACTC1 ATP11A MEIS1 BOC FILIP1L TSPAN18 RUNX1T1 MYO1D PTCHD4 MYH10 PACS2 CSRNP3 GMPR HCN4 LYSMD4 ADGRV1 HNRNPC ATE1 CELF2 VEZT HCN1 ABTB2 CRYM C1orf105 GABRB3 CYB5A PDLIM5 VPS13A CYRIA CYFIP2 PRKG2 KHDRBS3 RYBP NEXN FGD4 DAB2IP EXOC6B NCAM1 GEM MCF2L2 TMEM176B CHN2 CSMD1 ZNF385D DCBLD2 LPP CHST9 RAPGEF4 HNRNPLL CSMD3 CRADD BTG1 WASHC2A SACK1B MPDZ FHIP1A PRKCE DHRS3 PARD3 AQP1 TP53BP2 RBMS3 PTH1R NALF1 SREBF2 SMAD3 JAG1 FAT3 ADARB1 RBM24 PHLDA1 DLGAP1 KCNK1 LNPEP MYBPC3 RORA DHX15 ANXA8L1 ZDHHC21 INPP1 RASSF3 PALS2 ELAPOR2 CTIF IL1RAPL1 MBP ARHGAP24 KIF26B SYNPR OXR1 SLC12A6 NXPH2 KCNN3 PLCE1 CHDH PDE4DIP PRKAR2B PLSCR4 APH1B SLIT3 INSYN2A CORO6 LMOD2 FILIP1 CAB39 BRINP3 ADAMTS6 DOCK4 PIK3C2B NRP1 LRRTM3 TOM1L2 WNK1 CIB2 IRAK1BP1 C12orf42 SLC24A3 MAP4K4 SSBP3 PDE7A MARCHF11 MYOCD TPP2 ZNRF3 LY86 DIP2B DPYSL2 SGIP1 LRRC4C GRIA4 PRNP ITGA10 ATP1A3 MRC2 ATP2A2 CLTCL1 CTNND2 EGR1 TNNT1 GRB10 LMTK2 VEGFC ADGRA2 CAMK2D FLRT2 ATXN1 NPR3 IGF1R LUC7L3 TMEM182 GALNT2 TCF4 SLC11A2 C1orf198 DGKD COLGALT2 ACTN1 KRABD3 AUTS2 PIK3R4 STARD13 TGFBR2 FBN2 GRID2 TRPM7 SRL MYH7B PRKAG2 ADPRHL1 CACNA1C ANGPT1 DAAM2 PDE11A SLC16A1 EPHA3 GPC4 BASP1 TSPAN11 SOBP MPP2 ERC2 ADARB2 CCDC85A ATF7IP COL6A6 SYNPO FRMPD2 NLK SPHKAP CMSS1 DUSP5 CPEB3 CNTN5 MTUS2 AKAP6 CNTFR RAB27A LRMDA PLAAT1 SORD HMGB1 STC2 EFNB2 GAS6 STARD4 PRR16 AKAP13 LIMS1 MAN1A1 PTPN20 ESRRG RYR2 TECRL RMND5A GDPD1 SMCO4 KLHL3 RAB10 SMAD9 DIP2A GABRB2 DKK3 EVI5L LHFPL2 PPARD SNAP91 ZBTB44 PHACTR2 MYO18B ST8SIA1 GFOD1 KAZN ZNF385B MAEL MYLK3 KCTD16 STAT4 CNKSR2 CISD1 CACHD1 TRIM55 ARK2N SAXO6 NELL2 INHBA MYH6 TET2 ARHGAP31 ME2 MPPED2 AFF3 GAREM1 SMAD2 KIFAP3 CTNNBL1 STEAP2 SEMA6D HAMP RGS3 SSH2 AMPH KCNMB2 ALS2 NAMPT DSC2 RMDN2 TTC3 GPD2 CDK18 ABLIM3 SGCD KBTBD12 POLI ANKRD16 ADAMTS7 MAP1B SH3BGR SCN9A TSC22D2 C3orf52 BMP2K IER3 PPP1R3E PPP1R1A DACH1 DLG2 GREB1 MEGF11 HRK PCDH9 GOLIM4 CSRP3 PLEKHA2 CADPS LIMS2 ITPRIP EPHB2 SAMD8 JPH1 AFF1 ATP8B1 MAST4 CTTNBP2 MYOM2 TBX20 GNA14 FLT1 NFIA PLEKHG4B KIF3B PKDCC RBM38 CERS6 PLOD2 FBXW7 FOSB RABGAP1L ST3GAL4 VWDE PLCL1 PHLDB2 GRK4 TBC1D4 ARAP2 SNRPN GCNT2 XKR4 PLCB4 GAN BACH1 DCLK1 ANKS1B FRMD3 KCNH7 TNK2 EPB41 EXT1 EMP2 NHSL2 SOX4 SLC2A13 ENAH COLQ PDE4B GAB3 PROM1 EIF4E2 NTRK2 EPHA4 TGM2 RBM20 ITPR2 HAND2 ATP10A PDZD2 SPECC1 CALD1 SAMD4A PLEKHA7 TXNIP RAP1GAP2 PRKCH CACNA2D3 BCR CCN1 MCU ITGA2 CA12 KAT6B ARHGAP26 DACH2 SOX6 CCDC148 ENTREP2 ADAMTS8 KLHL7 COL27A1 KYAT1 HSDL1 EMILIN2 TBX3 ABTB3 GPR158 RADIL LIN7A SERPINI1 WASHC2C DDR2 OTUD7A PCNX2 SGMS1 LAMA2 GNAO1 FASTKD1 SLC27A6 FAM171A1 ARL15 CLIP4 MLF1 CA13 MDGA2 NELL1 NLGN1 FGF12 STIM1 ITGA9 MACF1 NLGN4X VSNL1 LDLRAD4 FAM124A PSG4 CPEB2 NHSL1 THSD7A ARK2C GPR37 USP13 GRIK4 PRKG1 CASD1 NPTN ABCC9 ANKRD33B RHEB SGCE ENOX1 MMP15 GULP1 RCAN1 PDE1C SLC20A1 PDZRN3 SGCG ARHGAP18 GRK3 TCF7L1 ARGLU1 MPRIP L3MBTL4 NEDD4L PRSS23 ST6GALNAC5 MED27 TBX18 ZBTB7C NR2F2 PDCD10 LIMCH1 NOS1AP CNBD1 PGM5 VWC2 DENND2A RUSC2 POU6F2 PGAP1 BMP5 LARGE1 FBXO32 GSG1L KIF16B APP SOD3 NPAS2 COL4A2 NKX2-5 DAP KCNQ3 CHRM2 LMBR1 FHOD3 CPQ DGKB ITGA8 SLC20A2 ABCA1 R3HDM2 NIBAN1 RAB3IP GARNL3 RAMP1 OSR1 ADAM23 SUSD6 UPB1 PELI2 MAN1A2 IGSF3 SAMTOR LPCAT4 SPSB4 PAPOLA LAMA4 NEK10 CLIC5 MSRA ASIC4 DNAH14 SNTA1 SESTD1 SCARB2 CLEC2D KCNMB4 CFAP57 IDE ST8SIA4 MACROH2A1 SH3GL3 KIAA1671
Column: 41467_2024_54337_MOESM6_ESM.xlsx-Supplementary_Data_3_DEGs-Core_SAN_vs_Transition_Zone

Genes (1063): KCNQ3 TMEM108 PLD1 ZNRF1 OBSCN EEIG2 HSF2 MYH6 FRMPD2 MCU PLXND1 PPP1R1A TLE1 HSPB7 KCNK1 EEF2K SPIRE1 PCDH17 SHANK2 ASIC4 ABCC1 PLEKHG1 TPP2 LRRC4C DGKB C10orf71 WASHC2C NELL2 NXPH2 BOC DDR2 DNAH14 DHRS3 GNAQ GPT2 TAB2 NLK RUNX1T1 TMEM176B MAN1C1 ADAMTS6 TLE4 FOSB SMAD9 PTPRJ MYBPC3 RRAD SEMA3A ADGRB3 NR2F2 DCBLD2 SLC12A6 GPSM1 MAEL LIMS1 RASSF3 MORF4L1 PRRX1 RAPGEF4 GPD2 SACK1B FGF7 TRPM3 RAF1 CACUL1 PLEKHA5 MACROH2A1 GPR158 PHACTR2 LYPD6 JARID2 MCF2L2 ZDHHC21 SPSB4 GNAO1 PDE7A KIF3B BMP2K FOXP2 RAB27A PDE1C SLC2A9 SFMBT2 GFOD1 ADAMTS5 TRDN SNX13 THRB CHST11 MAN1A2 DAB1 CLIC4 PROM1 SYNPO INPP4A FBH1 ASB18 NPNT LIMD1 CTIF GTF2IRD1 IER3 FRMD4A KBTBD12 MYO18B CLEC2D PRKCH ADCY5 NREP CNKSR3 ABLIM3 EXOG MAST4 MICAL2 GALNT2 SYNPR DGKI MTUS2 ACSS3 ERC2 SLC4A3 NEGR1 AUTS2 CISD1 MMP16 TENM3 SSH2 POLI BMP4 ZNF385D IL17RD ATE1 IRAK1BP1 GARNL3 HTR4 ZNF532 GLP1R YWHAZ EPB41L3 PDLIM5 NLGN4X FBXO21 KIAA1671 GRB14 CNTN3 DUOX2 LTBP1 DOCK9 TP53BP2 PSMA1 SNAP91 GRM3 RFTN1 PARM1 CIB2 CHN2 SYNPO2L AFDN MYOCD TRAK1 NELL1 RBM20 DISC1 HSPG2 FLT1 CPVL TNFRSF19 SORT1 SAXO6 EPHA4 RAB10 VGLL4 AKAP6 GRK3 ISOC1 MAP1B MACF1 COL27A1 TMTC2 CFAP77 NFIA RYR2 CMSS1 MPPED2 ST3GAL2 KCNIP4 NPAS2 SOBP OSBPL3 PRSS23 TSPAN12 ADGRA2 ATP2A2 DAPK2 LDB3 LAMA4 GOLIM4 MT-ATP6 CMYA5 PRDM5 CAMK2D IDH3A LGALS3 INTS6L CFAP57 GATA4 ADGRG6 PIP5K1B MAST2 ADARB1 TFPI2 FARP1 CALD1 AGK CDH11 COL4A1 MPHOSPH9 MTSS1 CMC2 TOX IRS1 SMYD2 SESN3 ENOX1 ZBTB7C PCDH9 ZNF608 HSPB1 EMP2 EVI5L ZNRF3 SLC4A7 UNC80 GLS LRMDA SCP2 TBX18 WNT5A ADGRL2 ADAMTSL3 VEGFC CEP83 STC2 CORO2B TECRL ME2 ABCA1 GREB1 PAM ERBB4 MDK EPS8 GNG7 CALN1 BACH1 LPP MSRA ADARB2 CADPS STOX2 RBMS3 PLCB4 MEGF11 R3HDM2 PPP1R3E KCNJ3 VCAN SLC6A6 RGL1 GCNT2 JCAD DAP RMDN2 CSMD3 JAG1 INSYN2A SH3GL3 HCN1 PLEKHA7 ADPRHL1 KCTD16 E2F8 AKT3 ZNF521 MYO9B ADGRD1 GNA14 LNPEP NAB1 MYO16 GRIK4 CALCRL MLIP SMAD6 MYH11 CDK6 RUBCNL SLC20A1 PRDM6 TRPM7 CRYM CGNL1 ANXA6 ABCB4 NINL PHLDB2 CD47 FILIP1 DAAM2 SRGAP1 CAMKK1 CACHD1 RBM38 MPP2 IGF1R FBXW7 FBN2 DCLK2 CNN3 GPR37 TNNI1 MEF2A HEG1 CTNND2 PIAS2 DIP2B PRICKLE1 EPAS1 SMAD2 GAN CERT1 BCO2 EGLN3 NTRK2 DSC2 PDCD10 ADGRV1 NCKAP5 SNTA1 LMBR1 PAG1 CTNNBL1 ACTN1 FBXL7 LDLRAD4 SUSD6 SAMD11 PLAC1 ARHGAP24 DNM3 KCNA5 MT-CO2 CACNA1D VWDE SLC11A2 ATP10A LRRFIP2 TSHZ1 ABCC9 NAMPT NHSL1 EFNA5 CD36 CTTNBP2 MYO1D HIVEP3 EGF SH3KBP1 KAT6B MICAL3 PACS2 SAMD12 ADAMTS1 WNT5B RABGAP1L CATSPERT CAPN3 FHIP1A FAM78B NT5C2 ME1 GULP1 TSTD2 NMRK2 ZFPM2 PDS5B DPYSL2 ATP8B1 POLR3B PTPRG MACROD2 TANC2 GRK4 TGFBR1 RGS3 FSTL4 SCARB2 OXR1 FAM124A GPC4 COL11A1 FGF12 TMCC2 ARHGEF7 XYLT1 NPR3 HCN4 KIF26B CCDC148 RASGRP1 CSRP3 SLC8A1 FGF10 ANXA2 ATP11A DPP6 TNIK RCAN2 PGBD5 RBPMS TTC3 COLQ ID1 PTPN20 SPECC1 EGR1 PLSCR4 GSE1 DKK3 MDGA2 SCN5A TBX3 CCDC149 PCNX2 CHST9 RHOQ SLC9C1 TBC1D1 SLC16A14 ELOVL5 PRKCE CNRIP1 TNS3 PITX2 PALM2AKAP2 ITPRIP RCAN1 FRMPD4 ADAMTSL1 RYBP ALS2 B4GALNT3 SORBS1 ANXA8 ITGB5 SETBP1 RIC8B POT1 FAM78A ANKRD33B PIK3C2B LRRC10 NR4A3 PACSIN2 A4GALT DOCK3 MAN1A1 CMTR1 MYH10 CERS6 TBC1D8 ID3 TBX20 EPHB2 ADAM9 PCDH7 SAMD4A ST8SIA5 KIF16B SRGAP2 PLCE1 TCAP PTPRK PMEPA1 PLAAT1 WNK1 EYA1 GRIA1 NRXN1 ELAPOR2 CA13 QKI ADRA1A ROR2 DLG2 STXBP6 CA12 PHLDA1 IGSF3 SNAP25 LIMS2 NFXL1 COL6A6 NXN PDE11A DGKG VWC2 NEDD4L USP15 DACH2 ENTREP2 MAP4K4 HSPA1A CPE RCBTB1 MMP15 CAND2 ABTB3 F3 SLC20A2 PTCHD4 PLEKHA2 SLMAP STAT4 CNTNAP3B ADAM23 BTG1 AQP1 GOLGA4 SLC1A3 PPARD MAP4 KCNMB2 CSMD1 AMPH TOM1L2 MYOM2 STEAP2 ALPK2 ANXA8L1 SRL EBNA1BP2 GHR ESRRG APBA1 SPOCK1 TGFBR2 CPNE5 MTCP1 VSNL1 TENM1 CSNK1E GRID2 TBC1D4 VASH1 HRK CADM2 SGCE TMEM182 ITPR1 PBX3 GABRA4 ANKRD16 HS6ST3 SLC2A13 SRSF7 FBXO32 ST6GALNAC5 CACNA1C NOS1AP QSOX1 PGM5 GAS6 MYLK3 ULK4 CTNNA3 LRRC28 CD109 NCAM1 CYTH1 TRIM55 DNAJC1 DIP2A PPM1E CADM1 ACACB MARK1 WWOX SLIT2 ROBO1 TSPAN18 ABTB2 SGCD PTH1R KHDRBS3 KANK1 AMOTL1 ARGLU1 INHBA TNNI3 CSRNP3 MGAT5 CA3 DMKN DUSP5 ITPR2 HSDL1 SSBP3 TCF4 GALNT10 TNK2 HAND2 ENAH L3MBTL4 SOX4 FRMD3 CYRIA FOS HNRNPC CCNYL1 TSPAN11 DCLK1 BMPR1A XKR4 JPH1 NIBAN1 ITM2A MB CNTN4 CNTN5 PAPOLA GMPR DGKD ARHGAP42 ACTC1 ATF7IP SEMA6D SLC16A1 SYTL2 DLC1 COMMD10 CDK17 PXN ISL1 ADRB1 SMARCA2 MAPK8 SOD3 LSAMP MAPK4 PLEKHG4B NDRG3 CLGN CYFIP2 NTMT2 C1orf198 TXLNB SFRP5 FASTKD1 IDE STK33 RALGPS1 CYP7B1 SLIT3 BMP5 CTBP2 CTSC NFATC2 PKP2 PTN PELI2 FGD4 BCR WNK2 PARD3 PTGER3 CSGALNACT1 FLRT2 CNKSR2 EXOC6B TMEM71 SUSD4 DDX17 CLIC5 CDC42BPA LY86 GFRA1 ARAP2 PDE4DIP ANKS1B EXT1 STARD13 VPS37B RMND5A LRIG1 PKIA RAP1GAP2 COL22A1 METAP2 CCN1 ST3GAL4 CDK8 LMOD2 BASP1 SLC7A8 POU6F2 CRIM1 TMEFF2 UNC5B TRPC5 SYNE1 AFF1 RBM24 RALGAPA2 TMOD1 SGPP2 C1orf105 CADPS2 MAPRE2 APP OSR1 ARHGAP26 TET2 MPRIP MBP GJA5 NEK7 KIFAP3 SOX6 NPTN AKAP13 MARK2 PCCB AFAP1L1 SGIP1 AKAP1 LPGAT1 STIM1 FBLN2 PLPP7 ST8SIA1 GRAMD1B ABLIM1 KCNN3 KRABD3 SLC24A3 PODN PROS1 MXD4 GABRB2 PITPNM2 CNBD1 IL3RA VPS8 AFAP1 ST6GAL1 RAMP1 KAZN RBMS1 ARHGAP18 GABRB3 FKBP5 CAPN7 NID2 CLINT1 PPM1L TTC28 PDGFD CDK14 ZNF385B MT-CO3 GRM5 GPC5 LRP11 GCLC SAMTOR ITGA2 EEPD1 HMBOX1 EPB41 LMTK2 ENTREP1 ALDH1A2 TCF7L1 MED27 IGF2BP2 COL18A1 SCGB2B2 UNC5C DHX15 EGFR TXNIP COL4A2 SORD UNC13B SCN9A NKX2-5 CLIP4 WWTR1 IGSF9 PDE1A CYB5A EMC10 SESTD1 HNRNPLL RAI14 TENM2 SLC26A9 ARID5B APH1B ARK2N VSTM2L VEZT KDM7A MYBPHL TNFRSF21 NECAB1 DOCK4 EPHA3 LRRTM3 ATP1A3 CPQ GPRIN3 ZNF354A TGM2 ADAMTS8 PKDCC EFTUD2 GRIA4 CPEB2 GSG1L GAREM1 ROR1 UPB1 PSG4 PRNP KCNMB4 PPP1R12B HTRA1 ZCCHC7 MAP4K5 NTN4 CORO6 PLXNA2 ATP13A3 LIMCH1 ZNF678 ADAM10 PDE8B CRADD AFF3 GABRB1 STARD4 PEAK1 HMGB1 PRR16 GAS2 PPFIA2 RGS6 PAPPA REV3L CITED2 SGMS1 RYR3 CDK18 SLC12A7 LYSMD4 ITGA10 FHOD3 GDPD1 ITGA9 CACNA2D3 ITGB8 PDK1 OTUD7A KLHL7 RUSC2 MRC2 ROBO2 SLC5A1 FILIP1L NHSL2 CCDC85A HIF1A CPNE4 GPNMB SMCO4 SFRP1 SAMD8 MYH7B IQCJ-SCHIP1 SIPA1L2 PIK3R4 ARPP21 PSD3 DLGAP1 TRIQK PDZD2 GRB10 SPCS2 THSD7A SOX5 NPPA PRKG1 DACH1 SNRPN ARHGAP1 EFNB2 HOMER1 CYRIB LARGE1 PRXL2A R3HDM1 CDH12 CASD1 WIPF3 KLHL3 COLGALT2 GAB3 GPD1L SORCS2 TPST2 ATXN1 PDZRN3 ADAMTS15 CTNNA2 DENND2A GEM ITGA8 NKAIN2 TRAPPC9 A2M USP13 KCNH7 MALT1 GJA1 ANGPT1 SYNPO2 SYT9 EVL SERPINI1 SRRM2 PTPRD NEO1 HAMP TACC2 CDH13 FAM171A1 ASCL1 NALF1 SYNJ2 NMD3 CHRM2 C3orf52 C12orf42 EMILIN2 SH3BGR TENM4 ACOT9 NEK10 SGCG RGPD1 RETREG1 RRP15 RAB3IP PXDNL INPP1 SPHKAP LIN7A TSC22D2 PXYLP1 PGAP1 TMEM117 NEXN PCSK7 CHDH CPEB3 EXOC2 RORA IL1RAPL1 LPCAT4 LAMA2 CELF2 ABR RADIL MPDZ ARK2C ADAMTS7 VPS13A MAGI1 ZBTB44 LNPK PPP2R5A PALLD DAB2IP SMAD3 PRKAG2 PDE4D CAB39 TNNT1 PLOD2 NLGN1 SLC27A6 PRKAR2B FAT3 RHEB PAK1 GRIA3 SRSF5 CORIN RAB3GAP1 TNRC6C CD34 BRINP3 ST8SIA4 USP49 ARID3B TSPAN9 CPEB4 PLCL1 TPM2 PDE4B KCTD9 ANK2 BZW2 NAV2 MEIS1 CRPPA EDA SDK1 PRKG2 EIF4E2 CPT1A GRIK1 FRMD4B LPL ARHGAP31 B3GALNT1 ARL15 SLC45A4 CNTFR SPTBN1 SREBF2 TMTC1 JAZF1 MLLT1 SLC12A2 NRP1 SLC4A4 RAPGEF1 SLC7A2 ADAMTS17 LUC7L3 MLF1 KYAT1 CES4A CLTCL1 PLEKHA1 LHFPL2 CDH10 SH3D19 ARHGEF3 KIAA1217
Column: 41467_2024_54337_MOESM6_ESM.xlsx-Supplementary_Data_3_DEGs-gene

Genes (164): CALR NTRK2 PGRMC1 VSNL1 GSTO1 BEX4 SLC25A6 FREM2 ADAMTS1 IFITM2 HSPB3 SLIT2 SMYD2 ALDH2 WIPF3 SRSF5 HAMP MYL4 CYB5A AARD FRMD4B CXCL12 UROD TAGLN ALDH1A1 ID2 TGFB1I1 CADM1 ALDOC H2AJ LAPTM4A MARCKSL1 TMSB10 GNAO1 PRDM6 NECAB1 POPDC2 KHDRBS3 KDELR1 CITED2 GSTP1 COX6A1 ARPC3 BASP1 MYH11 SF3B6 PPP1R1A RNF8 SPOCK1 SPEG CNRIP1 CPNE5 CIRBP DES KRT8 ID3 DOK4 TMEM205 BEX2 MYL9 UBC LBH SRI BEX1 SH3BGRL MYLK TXN TBX5 VPS8 QPRT ACTA2 ELAPOR2 ITM2C SKP1 OCIAD2 ANXA2 EEF2 NMRK2 FDFT1 EFNB2 ERG28 SEPTIN11 DSTN PMP22 TRMT112 KRT18 AKR1C3 TUBA1A FHL2 IGFBP4 GLUL FTL PPIC IFITM3 BEX3 SSR4 NDN ID1 MT3 UCHL1 EFR3B LEPROT LYPD6 SMS PPFIA2 CTSC PLD3 PRKG1 NES EMP2 PSME1 TCEAL4 NICOL1 MYL6 TBCB SLC30A3 ACAT2 BTG1 ASAH1 MAB21L2 TM7SF2 PDIA3 CSRP2 MRPS6 GRN CALM1 ITM2A POLR2G TIMP1 BMP4 FBN2 EIF3E NEFL CDC42EP3 ADH5 GULP1 GPR37 PSMB1 PPIB TBX3 SOX4 PCP4 PON2 MGARP SCAND1 ITM2B PRDX4 MAGED2 BMP5 IER2 ACTB RRAD MAPKAPK3 FDPS IFI16 ALDH3A2 ATOX1 CD34 RABAC1 SEC61B PERP HEBP2 CUTA FITM1
Column: 41467_2024_54337_MOESM7_ESM.xlsx-Core_SAN-Core_SAN; 41467_2024_54337_MOESM7_ESM.xlsx-Core_SAN-gene

Genes (104): NREP FITM2 ANKRD9 PTGDS PTGER3 FST SH3BGR GAS6 RBM20 PLCXD3 GPD1L HSPB7 LIMCH1 PRICKLE1 FLT1 RYR2 TRMT9B RHOQ MYBPC3 TTN SLC41A1 VWC2 CRYAB TMEM65 MEIS2 ATP2A2 RBP1 PLEC CHRM2 MYH7B COX5B PDE4DIP CITED4 THRA CCND2 ADM TRH USP2 LAD1 MAP7D1 SYNGR1 TBX18 LGI2 QKI HRH2 WDR62 VASH1 ANK2 NRP2 MRPL41 COQ8A NDRG4 TP53INP2 COBL C1orf105 NRTN RASGRP2 SHD MLYCD MASP1 SH3KBP1 SH3RF2 DPP7 TACC2 MAP4 ART3 SPHKAP GPX3 CFLAR CCDC69 RBFOX1 ADRB1 RNF207 SLC4A3 UNC5B FRMD3 SERPINI1 SLC8A1 COL11A2 CKM PFKM HOMER1 PDE1A HTRA1 GFRA1 CDH13 HEG1 TNS1 GAB3 MYOM1 SAMD11 MMP23B SSPN KLF9 ITGA7 COX7A1 CFC1 NT5DC2 MYBPHL KIF1C HHATL CMYA5 TSC22D3 ADGRA3
Column: 41467_2024_54337_MOESM7_ESM.xlsx-Sinus_Venosus-Sinus_Venosus

Genes (132): HRC PFKM ADGRA3 CYB5R1 GPD1L MT-CO1 SLC25A4 MT-ATP6 QKI FLT1 FITM2 CRYAB SLC4A3 MASP1 GAS6 MYBPC3 ADRB1 MLYCD ATP2A2 RHOQ PTGDS SH3KBP1 MYH7B CHRM2 EEF1A2 ANK2 COX7A1 SLC8A1 PRICKLE1 COQ8A CHCHD10 COX5B GPX3 TBX18 NREP NRP2 MAP4 TNS1 COBL HRH2 SERPINI1 C1orf105 COL11A2 WDR62 PDE4DIP LAD1 CFLAR SYNGR1 THRA NRTN MRPL41 ANKRD9 MAP7D1 RASGRP2 HEG1 MT-CO2 MMP23B GAB3 TCAP CKMT2 HSPB7 HHATL USP2 SSPN NT5DC2 TRH LIMCH1 SPHKAP SH3BGR PLEC ITGA7 TRMT9B MT-CYB MT-ND3 NMRK2 KLF9 GFRA1 TMEM65 HOMER1 CDH13 TACC2 CMYA5 SLC41A1 CKM NDRG4 TP53INP2 UNC5B RBFOX1 PLCXD3 MAPKAPK3 MT-CO3 RNF207 TTN RYR2 VWC2 FST TNNI3 DES SMYD2 LGI2 SH3RF2 MEIS2 PPP1R1A COX6A2 ADM SAMD11 MYOM1 RBP1 RBM20 RASD1 HTRA1 PPP1R12B MT-ND4 CFC1 CASQ1 MYBPHL SHD ART3 MT-ND4L MT-ND1 VASH1 FRMD3 CCDC69 TSC22D3 MT-ND5 PTGER3 CITED4 CCND2 MT-ND2 KIF1C DPP7 PDE1A
Column: 41467_2024_54337_MOESM7_ESM.xlsx-Sinus_Venosus-gene

Paper: PMC11603134 (part 2 of 5)
